Paper: PMC6615556
Gene lists read by software from the paper's tables and supplementary files (Rummagene). Names were converted to human gene symbols, whatever the organism studied; row order is not kept.

Column: v1.xml-Table_2-Gene
Genes (14): AKT3, ALKBH2, API5, BCR, CASP1, CASP8, CDK1, CDK20, DDX11, FGFR3, MAPK10, MAPK8, PDPK1, POLD3
